Gene lists read by software from the paper's tables and supplementary files (Rummagene). Names were converted to human gene symbols, whatever the organism studied; row order is not kept.

Genes (564): HRK PPP1CA RELA TCF7L2 TGFB1 CTH BCL2L2 POU4F1 SST FEM1B ATF4 FGF10 RHOT2 CDKN2D TGFB2 HMOX1 MAGEA3 DAPK3 FHIT BCL2A1 PPIA S100A8 ZNF385A ERO1A HIF1A CREB3 BAG6 TLR3 IL7 DAB2IP RACK1 FIS1 SCN2A SMAD3 HINT1 ITPRIP IL19 TGFBR1 PRKN ITPR1 IFNB1 PLAUR FXN HGF DAPK1 BDKRB2 TFPT BAG5 TP73 USP28 IFNG TRAF1 DAP BCL10 CTSC NACC2 PPIF MAP2K5 ATP5IF1 FAM162A SNAI2 GZMB MNT HIPK2 DEDD2 PPM1F RPS7 PSME3 DNM1L BRCA1 RIPK3 RNF34 PIH1D1 ASAH2 ENO1 SKIL TRIM32 STRADB HSPA1A UBB CASP3 FGFR3 ATP2A3 ACVR1 MELK ZNF622 GSTP1 CRIP1 UBE2K IL12A MAPK9 RB1 GATA1 FASTK AVP CD14 NCK2 CD44 MPV17L PHIP P2RX4 VNN1 BCAP31 CD5 PTTG1IP CHEK2 NFE2L2 PRELID1 KITLG TFDP2 DELE1 TRIB3 BTK NOC2L LTBR CRADD PIDD1 MAPK8IP2 BOK CSNK2A2 TMEM14A TRIM39 SERINC3 XBP1 TP63 CASP9 SEPTIN4 BBC3 MIF GDNF TNFRSF1A P4HB E2F2 MUC1 LCK CREB3L1 SOD1 TPD52L1 GSDME COL2A1 YWHAB DDX3X DNAJC10 ING2 HIP1 NOL3 IVNS1ABP STK4 PMAIP1 MDM2 CEBPB PLSCR3 SIVA1 IGF1 TNFRSF10C NUPR1 NFATC4 MAPK7 TNFRSF10B PDX1 PTH EDA2R PERP INCA1 HIPK1 SGMS1 DDIT3 GSK3B TNFRSF25 TNFAIP3 DDX47 USP47 INS IL33 BCL2L1 PPP1R13B PYCARD SRC MLLT11 HSPA1B PRKRA FADD ACVR1B G0S2 ARL6IP5 BNIP3 SENP1 CTTN GSKIP ZSWIM2 NDUFA13 TM2D1 ANXA6 DDIAS PRDX2 TMEM102 SP100 DIDO1 BNIP3L UBQLN1 DBH ADORA1 CCAR2 TRIAP1 BRSK2 BMP4 IFI27L1 DYRK2 PAK5 CD28 APPL1 MCL1 TAF9B TAF9 TRAP1 EYA1 INHBB CRH DAPL1 RTL10 MAP3K5 PARP1 FAS HMGB2 PPP3CC CLU LGALS12 GPER1 AGTR2 CYP1B1 SERPINE1 SIRT1 HDAC1 UMOD SORT1 ATF3 SELENOS IL1A PDIA3 NKX3-1 MKNK2 HNRNPK BAX RHOT1 PPARD BLOC1S2 NONO THBS1 PSEN1 CUL1 CD70 CX3CR1 EPO PINK1 PRODH KDM1A BMPR1B PRKDC MSH2 CD3E HYOU1 DAPK2 DEPTOR TIMP3 NOS3 TPT1 DPF2 MAPK8 AATF PDCD6 SELENOK SGPL1 AKT1 BMF BIRC6 INHBA DNAJA1 CASP4 POLB PTGIS GFRAL LY96 CASP8 YWHAG TMEM161A OPA1 DAXX TNF SHISA5 DAP3 BDNF CHCHD10 ING5 TICAM2 CD74 TMEM109 ATP2A1 ERCC6 ARHGEF2 PARK7 CSF2 TNFSF10 TLR4 YAP1 ZNF385B GNAI3 RFFL IFI16 IKBKE CIDEB SGPP1 SFN PCGF2 CAV1 PIK3R1 VDAC2 SH3RF1 S100A9 PPP1R15A LGALS3 NGF NLE1 NDUFS3 IL1B MADD SIAH1 BCL3 MLH1 APAF1 AIFM1 RNF183 PDCD10 TP53BP2 PLAGL2 ZNF205 DCC DEDD NME5 PDK2 MMP9 EYA4 PAK2 ACAA2 SSTR3 STK25 HIP1R BIK FGFR1 CASP8AP2 GPX1 EPHA2 HYAL2 IL6R STYXL1 ABL1 SHH IL20RA PELI3 PHLDA3 FGA BAD MUL1 BAK1 CUL5 CASP1 STK11 CTNNA1 AGT RNF186 TOPORS SYVN1 DDX5 GHITM CUL2 BMP5 TMEM117 IL2 GSK3A COA8 SNAI1 IFI27 GRINA PAWR RIPK1 BCL2L11 HIC1 CD38 FASLG MSX1 PLEKHF1 PTPMT1 ITGAM HTT HRAS QARS1 STK24 RPS6KB1 CAAP1 FGG SOD2 GCLM PARP2 TRAF7 NOX1 PIAS4 FGB BRCA2 NBN MYBBP1A CCK KRT18 RPS27L TERT SNW1 PRKCD NANOS3 RPL11 PPP2R1B SFRP2 YWHAH PDK1 WDR35 RNF41 AR TMBIM1 EYA2 IFI27L2 CSNK2A1 HTRA2 FIGNL1 ZC3HC1 ATM CUL4A GATA4 ACKR3 PTPN1 PDPK1 CASP2 CUL3 CX3CL1 TRAF2 CD24 MAZ RRP8 CIB1 E2F1 CASP12 PTPN2 PF4 FZD9 LRRK2 SFPQ PTEN ITGA6 TIMM50 YWHAQ SLC35F6 SRPX TMBIM6 P2RX7 ERBB3 ERP29 SCG2 PRKCA PEA15 NCK1 PPP3R1 PML ARMC10 TNFSF12 RB1CC1 EP300 WWOX HERPUD1 RTKN2 MARCHF7 KRT8 MFF PDCD5 CASP10 FYN TNFRSF12A CASP5 RPS3 FNIP2 CXCL12 CYLD NMT1 YWHAE STK3 FSTL1 BAG3 TNFRSF1B EYA3 UACA TP53 RBCK1 AEN RET TYROBP FBH1 CD27 MAPK8IP1 RPL26 POU4F2 GNAI2 PTPRC DDIT4 MSH6 SIAH2 IL4 BCL2L10 ZDHHC3 JMY YWHAZ ERN1 DIABLO BCL2 JAK2 FBXW7 TFDP1 BCLAF1 STX4 ICAM1 TXNDC12 FAF1 CDKN1A ITM2C CFLAR ARRB2 PSMD10 GABARAP FAIM2 TNFRSF10A JUN ERN2 WNT4 URI1 YBX3 UNC5B NOG SLC25A5 CDIP1 CHAC1 TRADD TICAM1 NGFR SFRP1 BCL2L12 ELL3 NHERF1 BECN1 ZMYND11 ITGAV TMC8 MOAP1 SCRT2 GGCT FAIM EIF2AK3 HSPB1 NR4A2 BCL2L14 MAEL
Column: 41698_2024_693_MOESM2_ESM.xlsx-Apoptosis-Gene_List

Genes (360): LRRK2 FZD5 VPS13D RUFY4 ADRA1A CPTP HAX1 TAB2 ATP6V1C2 TAB3 FLCN PRKAA1 PRKAB1 TSC2 RAB3GAP1 PIM2 KIF25 ATG14 RAB8A BNIP3 PINK1 WDFY3 IFNG ATP6V1E1 GATA4 UBA5 RAB7A AKT1 RETREG1 ATP6V0E2 LRSAM1 VPS13C TMEM150C PIP4K2C HMGB1 ATP6V1D ATP6V1G1 ZMPSTE24 GFAP WDR81 HDAC6 ACER2 VPS26A FEZ1 LZTS1 SESN3 PLK2 DAPK2 SNCA PSAP KLHL22 EIF4G1 MTCL3 WDR24 SH3GLB1 ULK1 SMG1 TICAM1 HSPB1 HTR2B MTCL1 MT3 ATP6V1B2 SREBF1 CLN3 IKBKG PAFAH1B2 BOK TMEM59 TRIM34 IL10 ATG101 USP10 FBXL2 MFN2 LAMP2 CHMP4A STING1 DEPDC5 UBQLN4 DAPK1 CISD2 MLST8 EXOC4 STUB1 DAPL1 TP53INP2 ATP6V1B1 SCOC DRAM1 TMEM39B HGF TRIM8 EIF4G2 TSPO HSPB8 TP53INP1 NOD2 AMBRA1 UCHL1 LAMTOR1 MTDH BAD HSP90AA1 CDK5 CAPN1 IL4 HTT OPTN WAC SPTLC1 RNF152 LEPR MAPK15 SESN2 ATP13A2 BMF ATG7 FBXO7 USP36 RNF5 USP13 UFC1 PLK3 SIRT2 ATP6V1H ATM STAT3 PYCARD IRGM PRKAG2 PARK7 SNRNP70 ATP6V0D2 RALB TRIML2 GOLGA2 TPCN1 RRAGD DDIT3 DNM1L ADRB2 BAG3 MAP1LC3C HIF1A PIK3C2A SNX5 UVRAG TP53 CHMP4B MAPK8 VPS26B TRIM38 LGALS8 ATG13 TRIM6 WIPI2 KLHL3 AUP1 C9orf72 RHEB TMEM150A TRIB3 FTL KEAP1 PIP4K2B TSC1 CLU CSNK2A2 SH3BP4 ERCC4 PRKN ATP6V0D1 CAPNS1 EP300 TIGAR MAP1LC3A HSPA8 WDR6 KDM4A MTMR8 MTCL2 LAMTOR2 PIK3C3 MTM1 UBQLN1 TRIM21 TMEM39A ATG2B KAT8 BCL2 ITPR1 RRAGA DRAM2 VDAC1 CAMKK2 STK11 DEPP1 CTSA RIPK2 PRKAA2 FOXO1 MEFV DHRSX MET EEF1A1 ZC3H12A TRIM65 TRIM13 MAPK3 PRKAB2 MFSD8 RRAGC NLRP6 POLDIP2 TMEM150B SQSTM1 NPC1 RETREG3 GSK3B DAP PIK3R2 RPTOR PRKAG1 ATG2A MID2 FEZ2 LAMP3 LARP1 RAB3GAP2 TREM2 CDK5R1 TFEB MCL1 ATP6V0A2 LAMTOR3 LEP TRIML1 SIRT1 RRAGB UBQLN2 DAPK3 SVIP MAPT WASHC1 STBD1 ABL1 CASP3 LAMTOR5 NEDD4 NPRL2 PIK3CB NCOA4 GPSM1 TRIM5 PIK3CA ATP6V0A1 ELAPOR1 CTTN PHB2 SNX32 ATP6V1G2 DDRGK1 ABL2 VPS35 RMC1 RUBCN TOMM7 HTRA2 FOXK1 TEX264 SYNPO2 TLK2 SLC38A9 RAB39B EXOC8 PLEKHF1 LAMP1 ORMDL3 RASIP1 ATP6V0B FOXK2 TRIM27 PTPN22 MTOR FBXW7 ROCK1 ATP6V0C WDR41 SPTLC2 TRIM14 KDR SEC22B HERC1 ATG5 SREBF2 ZKSCAN3 MAP3K7 OSBPL7 SUPT5H ATP6V1C1 PRKD1 TBK1 EEF1A2 NRBP2 SESN1 MTMR9 GNAI3 MTMR4 KAT5 IL10RA CLEC16A TRIM22 SMCR8 NUPR1 LACRT BECN1 SNX6 PJVK UFL1 CASP1 BNIP3L PIP4K2A MAP1LC3B USP30 EPM2A GSK3A TRIM68 GAPDH USP33 HUWE1 LAMTOR4 GPR137B ERN1 CALCOCO2 EXOC7 GBA1 TPCN2 SCFD1 ATF6 ATP6V0E1 EIF2AK4 UFM1 PRKACA PHF23 QSOX1 DCN ATP6V1A GPR137 MTMR3 FYCO1 ATP6V1E2 RNF41 FOXO3 EXOC1 BCL2L11 PRKAG3 HMOX1 NOD1 CDC37
Column: 41698_2024_693_MOESM2_ESM.xlsx-Autophagy-Gene_List

Genes (217): CLU CD68 AP3D1 AP1S2 ARF1 IL4R HGS AP4E1 HPS6 PIK3C3 ATP6V1H SGSH AP1S3 AP3B1 LYN TMEM106B NPC1 VPS4A HDAC6 IDUA MYH9 CBL BORCS6 AP1M2 LAPTM4A AP4B1 NEDD4 ABCB9 GNS SLC17A5 MILR1 CTSF CLTC RAB7A DNASE2 AP1S1 ATP13A2 ABCA2 BORCS5 NEU1 ATP6V0A4 HYAL1 MAP1LC3A NPC2 FGR GAB2 LAMP3 SPHK2 GAA PIK3CG CD63 M6PR GATA2 PTGDR CLTB IL13 FLCN CTSW BLK GALC ATP6V0D2 BLOC1S2 MAP6 AP1G1 NDEL1 VAMP8 AP4M1 NAPSA SYK SMPD1 CTSD ZFYVE16 GGA2 BLOC1S1 FTL HSPA8 CTSA HEXA LIPA VPS33A CLTA CTSV FOXF1 GLB1 RAC2 PPT2 ATP6V0D1 LGMN ACP2 GM2A DEF8 TPP1 CTSH CLNK GLA CLTCL1 ARSG GGA1 BTK AP1M1 LGALS9 IDS NAGA AP3M1 CTSZ CTSC CLN5 MAN2B1 SORL1 RAB3A ATP6V0B SNAP23 ATP6V0C ACP5 DNASE2B PLA2G3 AP3S1 ADGRE2 FES MT3 CPLX2 AP3B2 PLEKHM1 CHGA SNX4 LAT2 CTSE CD164 ARSB AP4S1 GBA1 SORT1 GALNS AP3M2 LAPTM5 CTSB AGA CTSS GUSB LAT MRGPRX2 TFEB KXD1 MANBA KIT HGSNAT CTSG HEXB LRRK2 PIK3CD UNC13D PIP4P1 FERRY3 KIF1B SPAG9 PSAP AP3S2 MFSD8 GCC2 STXBP1 IGF2R LAMP2 S100A13 GNPTAB TCIRG1 MCOLN1 CD84 HMOX1 ASAH1 RAB34 PDPK1 CTSO PTGDS ATP6AP1 TSLIG3A CTSL PIP4K2B CTSK SLC11A1 LAPTM4B ARL8B SQSTM1 IL4 NCOA4 NAGLU PLEKHM2 LAMP1 VPS33B NAGPA LAMTOR1 ATP10B SYTL4 ATP6V0A1 CLN3 AP1B1 CTNS VAMP7 ARSA FUCA1 FTH1 SNX16 ENTPD4 FER SNAPIN NR4A3 CD300A STXBP2 GNPTG PLA2G15 RUBCNL PIP4K2A SCARB2 GGA3 PSAPL1 ATP6V0A2 SUMF1 PPT1
Column: 41698_2024_693_MOESM2_ESM.xlsx-Lysosome-dependent_cell_death-Gene_List

Genes (93): RNF31 AIFM1 MAPK8 BCL2 STAT5A CHMP2B CYBB PPIA CYLD IFNG CAMK2B JAK1 STAT2 RIPK3 HSP90AA1 TNFSF10 CAPN2 PLA2G4A TYK2 IFNGR1 GLUD2 RBCK1 BAX ZBP1 CHMP6 CHMP7 CHMP4A TNFRSF10A SMPD1 TRADD TNFRSF10B USP21 FAF1 SHARPIN TICAM1 RIPK1 VDAC1 FTH1 EIF2AK2 BIRC3 CHMP1A BIRC2 STAT5B STAT1 IRF9 TNFAIP3 TLR4 PARP1 CFLAR TRPM7 VDAC2 PGAM5 CHMP2A PYCARD STAT4 SQSTM1 STAT3 IL33 MLKL BID FAS CASP1 VPS4A IFNGR2 HMGB1 ALOX15 PPID TLR3 XIAP IL1B CHMP4B CAPN1 IFNB1 FADD DNM1L FTL TRAF2 CHMP5 JAK3 TRAF5 JAK2 IL1A STAT6 TNF NLRP3 IFNAR1 SPATA2 IFNAR2 VDAC3 GLUD1 CASP8 TNFRSF1A CHMP4C
Column: 41698_2024_693_MOESM2_ESM.xlsx-Necroptosis-Gene_List

Genes (87): MAP1LC3C NQO1 FTH1 CBS TP53 OTUB1 SQLE FADS2 AKR1C2 G6PD CHAC1 PEBP1 GOT1 HSBP1 HSPB1 BACH1 ALOX12 ACSL5 CISD1 SLC40A1 CRYAB ACSL6 ACSF2 SLC39A14 STEAP3 GLS2 ACSL1 PCBP1 SLC7A11 PHKG2 GSS TF CP FTMT SLC1A5 ZEB1 KEAP1 CARS1 LPCAT3 PROM2 FTL ACO1 PCBP2 MT1G GPX4 SLC39A8 TFRC SLC11A2 ALOX15 ALOX5 VDAC3 PRNP EMC2 GCLM NFE2L2 CS VDAC2 CYBB CD44 NOX1 NFS1 FDFT1 PGD HMOX1 RPL8 SAT2 ATG5 AKR1C3 MAP1LC3B AKR1C1 ACACA ABCC1 ATP5MC3 IREB2 HMGCR FANCD2 SAT1 AIFM2 NCOA4 GCLC DPP4 PTGS2 ACSL4 ATG7 SLC3A2 ACSL3 MAP1LC3A
Column: 41698_2024_693_MOESM2_ESM.xlsx-Ferroptosis-Gene_List

Genes (50): CHMP6 GSDMC NOD2 AIM2 CASP8 IRF2 PLCG1 GSDMA NLRP3 GSDMD TIRAP NLRP2 CHMP4A PRKACA GSDMB NLRC4 CASP1 IL1B CHMP3 NLRP7 IRF1 PYCARD CASP3 IL1A SCAF11 GPX4 PJVK CHMP4C TP53 NLRP6 CASP9 ELANE BAK1 CHMP4B CYCS CASP6 TP63 NLRP1 CHMP2B CHMP2A TNF CHMP7 CASP5 IL18 GSDME CASP4 GZMB BAX NOD1 HMGB1
Column: 41698_2024_693_MOESM2_ESM.xlsx-Pyroptosis-Gene_List

Genes (12): CTNNA1 CDC42 RUBCN ATG5 RNF146 RHOA MYH14 BECN1 CDH1 ATG7 UVRAG CYBB
Column: 41698_2024_693_MOESM2_ESM.xlsx-Entotic_cell_death-Gene_List

Genes (14): FDX1 LIAS ATP7A PDHB DLAT LIPT1 GLS SLC31A1 DLD ATP7B CDKN2A GCSH PDHA1 MTF1
Column: 41698_2024_693_MOESM2_ESM.xlsx-Cuproptosis-Gene_List

Genes (6): MIF OGG1 RNF146 HSPA1A ADPRS AIFM1
Column: 41698_2024_693_MOESM2_ESM.xlsx-Parthanatos-Gene_List

Genes (7): MPO PADI4 SLC8A1 MMP1 ELANE CAMP MIA
Column: 41698_2024_693_MOESM2_ESM.xlsx-Netotic_cell_death-Gene_List

Genes (6): NFKB1 CHUK IKBKB RELA CA9 IKBKG
Column: 41698_2024_693_MOESM2_ESM.xlsx-Alkaliptosis-Gene_List

Genes (108): FEZ1 CD68 BIRC3 CD5 HGF FES IL18 ASAH1 HMOX1 FASLG IFNG LAPTM5 BTK SOD2 ABCC1 LAMP3 ZBP1 CD27 JAK3 IFI16 SYNPO2 PTGIS TREM2 CD74 CREB3L1 CYBB ALOX5 ACSL6 ITM2C NQO1 PTGDS CTSS CD70 SYK SERPINE1 LYN PRNP CTSC TNFRSF1B NGFR GSTP1 CASP1 CD28 IL10RA ICAM1 UCHL1 CD44 ERBB3 FGB PTPN22 DCN TYROBP ATP2A3 LGALS3 DDIT4 CD84 FYN NLRP3 TLR4 PLK3 AP1S2 IRF1 LAT2 FGR CTSK PIK3CD S100A8 STAT4 ACSL4 PLAUR THBS1 LY96 SRPX SNAI1 LCK NLRP1 IFI27 CRYAB TRIM22 LGALS9 PHLDA3 CD300A BCL2A1 VNN1 CXCL12 STAT5A PPT1 CD38 CASP4 CD3E IL1B LEPR LGMN STAT1 MAP3K5 HSPB8 ITGAM CTSW TNFSF12 RAC2 FOXF1 ACP5 BCL2 TGFB1 PYCARD GZMB MMP9 IL33
Column: 41698_2024_693_MOESM4_ESM.xlsx-Supplementary_Table3-Table_S3_The_list_of_immue_related_cell_death_genes_IRCDGs_in_this_study

Genes (615): PYGB SRI DDX18 POLD4 SLC35D1 HLA-DOA DDR2 PLXNB1 CYFIP2 CYBB ALPL GPX3 SBDS CD151 PLA2G2A CXCL2 SLC1A5 IDI1 ITIH4 FYB1 ACTA2 SLC6A5 GLUD1 PTPRC BDH1 COL6A2 DPAGT1 CSNK2A2 MAOA LGALS1 SELENOP IVD MTHFS ACOX1 SMAD2 S100A10 PCK2 TRIM26 AMFR LONP1 CTSO PLD3 ASGR2 TMOD1 C1QB LITAF PON3 AIF1 ADK CXCR4 DGKA PLGLB2 GCN1 COL4A1 TM9SF4 ABHD2 SLC7A5 LGALS3BP CD47 RIT1 RIDA PAM INSR KLKB1 BLOC1S1 RGN COL3A1 MAOB NPC2 CD48 SHB CSRP3 ERBB3 HNRNPA2B1 APOH CYFIP1 ABCC6 ZNF160 HLA-DQB1 CD8A BTD IFI16 CDC25B TOB1 FXR2 CASC3 AMT SMARCA2 PRMT5 APOC4 PNP RNASE1 BCLAF1 PEA15 ARSA GSTO1 ITIH3 TGFBR3 UBE2K GHR SHMT1 ADH4 RPS27 LYN AP2S1 PLP2 CD74 ALDH2 ACP5 HSD17B4 ABCD3 PAPSS2 ETS2 SSB DECR1 RBP5 ATP6V1B2 TRAF5 ACAA2 IGLL1 GJB1 C3AR1 CD3D TBCE DNASE1L3 ANXA6 NR5A2 ASS1 DAO FLNB CCN1 POLD3 MEST KCNJ8 IGF1 SLBP ADAM15 SUZ12 MPHOSPH6 AKT3 GGH IL2RG LAMB1 TAX1BP3 PFN1 CYB5A ATP5PB TCF4 AGXT COL18A1 LTBP2 TPMT CES1 LCP1 CLK2 CD37 COL1A2 FGB NUP153 HAAO HMGCS2 IDH2 ARID3A PCLAF GTF3C2 AEBP1 FGFR4 SPAM1 PKD2 CYP21A2 DAB2 GTF2I SULT2A1 F11 PCK1 BPHL TUBA4A CYP2C9 BLVRA QSOX1 ACY1 RAB4A NFKBIA MT2A FGL2 NT5E HADH ATM FLNA SLC23A1 CYP3A7 SLC16A2 NCOA4 DNM2 ECI1 SUMO1 PLCG2 ATOX1 HMOX2 MYCBP2 ARG1 RALB ADAM8 COX5B ARPC1B COL2A1 HIF1A ATP5F1D STK38 PROS1 TST ADA2 SMARCA1 TARBP1 ACO1 SEPHS1 CELF2 SLC7A2 ALDH3A2 KLF3 ALDH1A1 LAPTM5 ADH6 KMO MSN LMO4 SRD5A1 ATP6AP1 C4A LUM PPIC PHKA2 ALDH1B1 TJP2 ITIH2 PROCR CRIP2 IL6R RNASE4 SPAG8 TPM2 OAZ1 ARHGAP35 ASAH1 SLC6A2 TAGLN APOC2 GYPC EFNB1 RARRES2 EDNRB GPT LBR GPX2 FBL IGF2 MFAP1 DCTN2 FKBP2 PGM1 MAP1B ITPR2 CCL3 BTG3 ABCB4 FHL3 TINAGL1 NREP FH FCGR2A AQP1 CPB2 PSMD2 SNRPE NET1 CAPZA1 SLA PPP4R1 GPNMB PRDX3 M6PR DDX11 TSPAN3 ECHS1 PPP1CB EIF4B HRG EGFR CYP27A1 LTF CSTB ATP2B2 GLYAT GNAI2 SOAT1 SLC6A12 HGD TFF3 MYO1E HELZ CRABP2 DGKZ SRGN COL11A1 NFIB MYLK FBRS SLC23A2 DPYSL2 HLA-DQA2 FGFR3 SLCO2A1 CPA3 DDR1 COL5A2 LDHB CD53 BAAT ISG15 TP53BP2 IFIT1 PIK3R1 TTC3 TIA1 TRIP10 PEG3 IKBKE RAB31 IL2RB IGF2R HSD17B10 CXCL1 LPIN1 RPL27 RRP1B CNGA1 S100A11 BCL2A1 MSMO1 DDX1 ASGR1 SOD2 EFEMP1 SORL1 ACADSB BCAM C4BPA RPS19 RPL31 ENPP1 TIMP2 RBM39 IER3 IL15RA CDC20 ANXA5 SLC2A5 RIN2 CCN2 FMO4 EPAS1 CDK2AP1 ACADS PCCA ARHGDIB EP300 NSMAF CBR1 CTH SMARCC1 LPIN2 PHF3 PKLR HNRNPU RPS25 SERPING1 NRG1 NDUFV2 CXADR H1-0 ZNF384 IL7R GUCY1A1 GCH1 CTSC FBN1 CPS1 RCC1 FANCA ATP6V1F COL4A2 UQCRB RHOA POFUT1 RPL24 CA2 IQGAP1 LGALS9 MAPRE3 GLIPR1 SLC2A1 DEK ALAS1 EMP2 CCR7 CHN1 NR2C1 ALDOA BHMT ACP1 ABCB10 NNMT GOT2 MTHFD2 SMARCD1 HPD CRYM ITIH1 ARF5 ID3 RNASE6 CD81 ACOX2 ACADVL ATXN10 TCEA2 AZGP1 POSTN IDH3A AHCY ARHGEF12 RHOB SLC10A1 NFIC IMPA1 CGREF1 SOD1 PCCB BLVRB DCAF8 ALDOB PPP2R1B PLAUR AOC1 F13A1 LOX CSNK2A1 IFI30 TPR FUT4 ME1 HK1 PGRMC1 CCL5 CYP1B1 IQGAP2 TMBIM6 FOXO1 FAH CPA4 EIF4A2 C8B MME ASCL1 PLG PNN SLC2A2 NBL1 GBF1 LHFPL2 EPHX1 ATF2 HNRNPC SLPI DUSP5 HCLS1 CBFB ARPC2 CHKA GSTA2 PRKD2 SDHB LCAT S100A13 TMSB4X IL32 COL6A1 RPS24 FLT4 CP MAPK6 SNTB1 PKN1 RALGDS ALDH7A1 ITPR3 PAH CDK6 GSTP1 SDC1 CAT TNFRSF1B CD46 CTNNB1 SREBF2 GCKR TDO2 PAK1 CYBA PKMYT1 CORO1A ACADM MMUT C1S RPS5 GNAI1 ALDH4A1 F5 LTBP3 GPC3 PIM2 SELENBP1 LGMN GEM CD14 ANXA1 GSTZ1 ALDH6A1 HMGCR CYP2J2 HEXA APCS NHERF2 STX3 F2 MGST2 PPARG CPD APOA1 CTSS AQP7 SERPINC1 KLC1 VSIG2 CUL4A KLF5 PPP2R1A CRABP1 IRF1 ASL CRYAA BRD3 DRG2 RSU1 TFIP11 ATP1B3 VCAN C1R SDS IL13RA1 AFP ADAM9 HLA-DMA CFH TIAL1 ANXA4 DUT MTHFD1 CFB LSP1 GRN ADD3 SERPINA3 AGL ATP6V0B GCHFR EHHADH SPARCL1 KNG1 THY1 PGK1 HLA-DPB1 PTGR1 ALOX5AP ICAM3 SREBF1 MGP ATP5PF FCGBP RPA2 CCND2 PTOV1 COL15A1 ATP2B1 QDPR ITGB2 TRAF3 CSE1L PDK4 SLC6A1 SLC39A6 PNPLA4 PTS CD302 GNS SERPINA6 CDH11 ACSL1 IGFBP5 TP53BP1 PAPSS1 PPP4C PIGC AKR1C1 FGG
Column: 41698_2024_693_MOESM5_ESM.xlsx-Sheet1-Table_S4_Gene_signatures_for_four_reported_HCC_classifications_from_Msigdb

Genes (997): HAUS1 STAT4 BACH2 ABCB10 AFP CARD6 SHCBP1 SOX9 KLF9 IRS1 TRIP13 SCP2 ACSS3 MED21 FRMD3 AMIGO2 MRPS12 PLTP COLEC11 ABCB11 SLCO1B1 LAMB3 SLC16A4 UGT1A10 ACSL4 SLC16A7 GCGR SKA1 CCNE1 FAM171A1 MTTP KIF4A ECT2 CTHRC1 TENM2 LMO7 PCNA POLD2 TBCK KIF14 HLF SPOPL EZH2 CENPF MMD MYOM1 CYP2E1 MTMR2 CTNNBL1 ACSM5 TNRC6A PTTG1 MTHFD1 GOT1 MARVELD2 CDK13 C6 PGLYRP2 NNMT GPNMB HADH ETS2 DAO EHHADH PKM EBPL DHRS1 COPS3 CHST11 CDCA5 POLE2 ADCY1 SLC38A3 TMBIM4 PSMD10 THBS1 MKI67 TRIM35 GPAM PSMA5 CENPH MARCKS TUBA4A IDO2 ZSCAN21 LUM TRIB2 RNASEH2A ASAP2 SULF1 VCAN TBX15 BAG2 RFC4 PDIA6 H2AZ1 ABCA9 OIP5 CALCRL IFI6 NEK3 GSAP MPND FBXO5 VLDLR ADH4 UXT TDO2 SEC23B ARPC1A IFT70A DHTKD1 MAP1LC3A ADH6 MYRIP WARS1 ALDH6A1 ONECUT2 PAG1 SLC1A2 SELENOO GPAT3 PTGDS ABCA6 NFYC GLUD2 MCTS1 SLC2A2 MLYCD SEC61A1 TNFSF13B C20orf204 MCC HSD17B2 GFM2 VDAC3 FARSA FIRRM ANGPTL3 RCL1 SLC16A1 ASPN H2BC9 RAB27B TSPAN6 CDHR3 EPDR1 MERTK CCL21 BAX H2AC8 SLAMF8 OGDHL EMC4 E2F5 PXYLP1 CCL20 GALNT7 KLRB1 ZFAND5 ARNT ZNF532 AGXT2 SULT2A1 HHAT TM6SF2 TSPAN33 PLBD1 EPHX1 TNFSF4 WASHC3 LAMB1 MAT1A BUB1B SLC47A1 BMP4 ID2 LXN HABP4 TIMP2 HNF4A AQP9 MAP3K5 LSR LPA DCPS SLC17A9 B4GALT1 MLXIPL SLC2A9 CYP4F2 LECT2 MRPL44 ADM KIF23 AMDHD1 PALM3 CLDN14 CIAO2A MMGT1 CCNDBP1 LDHD SULT1B1 CDCA7L AEBP1 AFM SLC16A14 MPPED1 HAPLN4 CLNS1A CYP2B6 MMP12 NR2F1 SLC16A2 MRPL42 DRAM1 ARRDC4 HSPA8 SLC22A11 FGF13 GATA6 FBXO10 LRRC1 SLC22A1 GLT1D1 PHLPP1 ZNF703 FAM3B TTF2 PYGL F8 CYP1A1 SLC39A6 JPT1 ADH5 PANX1 PAPLN PRC1 GYS2 BHMT2 FLVCR1 SLC22A3 RWDD3 GJA1 IGF2 PRAP1 CD2 ASPSCR1 MS4A4A TST ASAP1 CIDEB BASP1 NUDT21 PPIL1 RAPGEF4 CKB COL6A3 SNX7 GEM POLE3 TMEM45A POU2AF1 RPS16 PKDCC LHFPL2 ADAMTS17 DPCD SLC4A4 MYL9 CDC20 CRLS1 CMTM3 CYP27A1 SRPX TPCN2 CTNNA2 GTF2I HJV HGFAC DAD1 LSM2 PLAAT2 BIK LYZ MUC20 PITPNB H4C3 ACP5 SERPINB9 SASS6 PRKCD GLYAT MRPL39 CYP4F11 RDH16 CDCA7 MANF SLC39A10 ARID3A OSTC PLOD2 PPP2R3C AADAC HSDL2 ZNRF3 PRR11 NUBPL STOX2 AGXT HELLS PDK1 GNAI1 RGS1 GLIS2 ACSM3 COPA SLC16A11 ADAMTS1 FCGR2B YBX3 GPR160 PREB COXFA4 MARCHF3 AXIN2 CYTIP RHOBTB1 FAM8A1 SLC13A3 SLC5A6 CDO1 GRHPR SLC22A15 ACBD4 SLX4IP RCN2 ATP6V0D1 CYP2A7 ETV4 ARHGAP18 ME2 VEGFB UBE2E3 ADH1A CMBL PSMG1 TNFRSF21 MAD2L2 ESM1 ECHDC2 TSPAN5 C11orf96 ECM2 TPX2 PBK GARNL3 LDLRAD3 GPR183 NUDT6 UBXN10 ZNF83 RBP1 WDSUB1 F12 ADSS1 SMURF1 SOX4 CYP2C9 MGLL MNS1 IFI27 CD36 FOSB AIM2 MME SLPI NAMPT SLC6A8 HNRNPA0 DUSP9 ADRB2 SLC25A18 CD46 HAAO FUCA2 COL1A2 RBP5 SELENBP1 SMIM26 FAM169A GLYATL1 DBN1 CPPED1 SLC7A2 WASHC5 BAMBI NECAB2 TAP1 ANLN AQP6 GPR65 RNF125 SERPINB1 CYP4A22 KCNT2 MAD2L1 ZWINT PTPRG TKFC NLRP11 VNN2 TMEM178A SYTL4 TYROBP SLC22A4 RHBG GPHN S100P MRPL13 PLA2G2A FUNDC1 EVI2A ATIC ABCA8 ACSL6 GCK B4GALT5 LRRC31 MFSD2A NBPF11 CTNNAL1 FURIN CENPK TAT SNX2 FOLH1 RORA KIF20A SIRAL2 INSIG2 GCDH PCSK6 PRKAG2 TMEM139 NCK2 FMNL2 SLC15A1 RTP3 HSD17B6 EPHB2 RAN BLOC1S1 MAGEB2 CDA FCGRT CHAC1 DEPDC1B CYP4F3 MORN2 PRAMEF10 SLC12A2 UBE2C SLC28A1 TRNP1 COL1A1 TP53RK GPR88 MAPK13 CFHR3 APOF HSD11B1 SKIC8 FADS1 BTD RUNDC3B PAGE4 ILF2 ASRGL1 LEPR CYP2C19 SLC16A3 CORIN GDA WSB1 ARMC8 DUSP5 PNPO GAMT VWCE TYMS KIF18B NAT2 HPD GPT2 C8A CES2 SLC39A14 SLC1A5 COL3A1 HTR2B SLC25A30 SGO2 ABCG8 MUC13 RORC PHACTR2 AASS PSMD8 CCNB2 RGN GABPB2 PIPOX AKR1B10 PSMC3 SRD5A1 FTCD LONP2 ETFDH KMO PGD S100A10 GLIS3 C1GALT1C1 AOX1 SLC29A1 G6PD EGR2 NSUN6 SLC38A4 HK2 GLDC ARMC6 ZNHIT3 DTL RAD51AP1 FEN1 EXPH5 GMNN PLP2 TIMP1 CXCL12 SERPINE1 PRPS1 CDC7 PM20D2 POR TMEM50A ATP2B2 GPX2 SERPINC1 ROBO1 CD24 FOXM1 PHYHIPL MARCKSL1 SMPX ARHGEF10L PAFAH1B3 DPM1 MAD1L1 SALL1 CAVIN2 COBL ALDH3A1 REG3A STOML2 XK SERPINA7 PCK1 LYSET TRIR CYP2C8 POT1 FOXA3 SEC11A SNRPD1 MYO1B PLPPR1 MPDZ CDK6 IL7R NT5DC2 RAPGEF2 CYP2J2 E2F8 CYP4A11 CDKN3 WWC1 YBX1 GCH1 ACYP2 DPYS CCL14 C1orf53 PFKFB1 PRAG1 EPHA1 LGALS3 FHOD3 SRD5A2 EFEMP1 RDH12 RHOB ETNPPL B3GNT5 LOXL1 VEGFD CITED2 PRKAB1 SHLD2 CTH SMC4 SLC16A10 SLC38A1 BIRC5 PIK3R1 TBX3 DNAJC12 P2RX5 BCAT1 DEPDC7 DSCC1 BOK SPHK1 LURAP1L COXFA4L3 CYP1A2 RCAN2 SNAI2 HAGH CPEB4 SEC14L2 UST THBS4 NKD1 CDC14B TOP2A NDC80 NONO KIFC3 AURKA NAV2 CKAP2L CXCL16 DCXR MAGED1 CDK4 CPB2 SPARCL1 TLE2 CYBA SLC46A3 ACE2 NUSAP1 RMI2 ISG15 TTPA FAS RAB11FIP2 APOA5 PDK4 CEP55 STIP1 BARD1 ECHDC3 KIF2C KIF11 CLDN2 RACGAP1 CAPZA2 FNDC5 F3 CYP4F22 CCL19 WASF1 CDC6 MCUB IGFALS GRK3 HEPACAM PROZ SERPINE2 SLC10A1 IGF2BP3 TTC9 TPRKB CAB39 SHC4 ATP1A1 MECOM SALL2 SORL1 PGK1 CA5A ABCG2 DCTN3 RPA3 NCOA2 DBI TPST1 TMEM100 GLUL SNRPD2 AACS G3BP2 CHCHD2 MOGAT3 DDR1 MCM2 HMGB2 CERS6 KCNJ8 PLG CCDC170 KLB DNAJA1 POU2AF3 ALG13 AQP11 CRP HABP2 MBNL2 SIK3 MAP3K8 CROT C1QBP UBE2T MMP9 CAPG MAL2 HSPD1 IMPA2 CD52 SLC44A3 RHOA SERPING1 TMEM64 AKR7A3 ALDH5A1 ALOX5AP PIGF VBP1 PEMT GSTM2 ACSL5 CYP2A6 NCEH1 SLC17A1 DSG1 C3orf85 TMX1 PRDX4 GSDMB CKAP4 DAAM1 SYPL1 NCALD HOGA1 WNK3 ANO1 CAP2 FBXO2 VNN1 RACK1 PSMA2 CYP3A43 ALDOA HOMER1 PEPD SELENOT LMNB1 STT3A SCAMP3 BMP2 SALL4 ELOVL7 COL18A1 HDAC2 CAT PDE9A MEP1A GFRA1 NUP37 MAPRE1 RBIS DCUN1D5 SEMA6A DUSP16 TTK FBP1 MOGAT1 SYBU BACE2 RALGAPA2 ETNK2 INHBE LRP6 HAL ABCB4 LAMTOR5 CNN3 TNFAIP8 TPD52L1 GRB10 TNFRSF19 FCN3 FDCSP SOCS3 ARHGEF1 FANCI NEU1 SLC6A12 B2M TM9SF2 RAE1 DYNC1I1 DLGAP5 SELENOM ATF1 MOB1B NR1I2 DNM1 ATG3 BAAT CPED1 ERICH5 UQCRFS1 RPL7A REG1A AR RCN1 ELL2 SRSF4 CCT2 CPT2 HPGD SLC7A7 OTC AZGP1 HJURP DPP4 SYNJ2 HIBADH PRMT6 PMP22 WDR83OS HSPA13 CDK1 HAO1 ST3GAL6 KCNK1 UGCG AMACR PRSS8 RFC5 LGR5 FCGR3A DNAJB9 MAP3K13 CRYAA CMAS LGALS4 VAMP3 CHN2 PELI1 PTK6 CCNB1 PTP4A3 COL5A1 ESRRG GPD1L SLC25A47 SERPINA10 OASL ICA1 AURKB TMEM150C CCDC80 ZC2HC1A CYFIP2 METTL13 KANSL1 HAT1 SEL1L3 PRR5L TNFSF14 TAB2 TMED3 MOXD1 RAB27A ZNF385B STAT1 FMO3 SORBS2 HIKESHI BHMT MXRA5 SLC25A5 GLCCI1 XRN2 NAGS BGN ANKFN1 NUDT7 C9 ELAVL1 CLDN3 FGFR2 GPLD1 SLC2A12 HSP90AB1 TMEM51 NR1I3 ACTN2 APOO MRPS23 PILRB TFR2 ABCC1 CENPE CCNA2 FITM2 PNMA1 BTNL9 ALAS1 MASP2 TMEM245 THBS2 CTBP2 NEK2 CDH1 KNG1 UBE2B ACADL SMIM14 KCTD12 DEPDC1 ALDH3A2 FKBP11 MSH2 MYO1E CP SEPTIN6 RNF141 CUX2 ACOX1 YPEL1 CCT4 CNGA1 TSC1 YAP1 RASGRP1 ITIH1 ISLR EGR1 ELF4 ATP6V0E2 SEPTIN4 ABAT PRG4 FCER1G GPT CST1 C7 ASPM TPRG1 GNE USP54 DOCK5 CYP8B1 SPRYD7 NUF2 SLC20A1 ABHD6 GLS2 TUBE1 NUP205 P3H4 RFC3 LRRFIP2 ORC6 GNL3 IRX3 ACTR6 RHOU FMO4 ITPR2 TRPM7 CLDN15 CCL16 SDSL TMEM65 XRCC5 BHLHE40 ALDH1L1 F11
Column: 41698_2024_693_MOESM5_ESM.xlsx-Sheet1-Unnamed_1

Genes (774): EIF2S1 DMD PIK3C2G TMCC1 CBX3 CLEC2B H2BC21 CFH SAP30BP SNX7 TNFSF10 FBXL5 EXPH5 TTC3 LEF1 IFIT1 MERTK PSMC6 BPNT2 LAPTM5 ABCC10 SAMM50 NTAQ1 PIGC SMARCA1 GATA6 PEG3 CCT4 VSNL1 SMYD3 MARCKS SMC4 SPSB1 CDK19 SPINT1 NBPF10 HMGN3 LBR ADAR RAD51AP1 ZNF593 PPP2R3C NPR2 MPDZ TTLL4 CBX1 HES1 SLC13A3 GNL3 TPRKB F7 ABHD3 PEG10 MCTP1 PLOD2 RFC3 TWF1 HIC2 LSR HMOX2 RAP2A CENPA TUG1 SETDB1 KLC1 SLBP ENAH PELI1 SHC1 TST GTF3C3 POGK ST3GAL6 KPNA2 COXFA4L2 PSME3 USP3 PRR15L SMAD2 TTC13 HPD CSNK1D CBR4 KLHL23 LAD1 GLUL KIF20A TRIB2 CKLF PARVB ITIH4 CACNA1D SLC25A15 ISG20L2 BARD1 WDR26 MLEC TMEM63A DHTKD1 MELK ACLY XK AIMP1 HGS LMNA SREK1IP1 SMG8 PDGFA GPN1 MME THSD1 ZNF165 BTN3A3 TRIM2 ADI1 STAT1 SULT4A1 ATIC ACTN2 ADSL MEX3D CDC6 CCZ1 HYAL1 NUAK1 MRTO4 NOL11 SORD ECHDC2 ECT2 PAPOLA TRIOBP CASC3 CPD PRKAR1A RGN NSF BLCAP SLC6A2 CPB2 TGIF1 TMEM185B OSBPL9 CRYBG1 SATB2 ARPC1A XPO1 TPD52L2 CACYBP NT5DC2 PTP4A2 ACTL6A RAB4A SOX13 PTGES3 BHLHE40 CCT2 PTH1R TXN BUB1B NPEPPS TF UBE2V2 CFI ZSCAN18 GREB1 JPT1 CANT1 CCDC170 SNRPD1 HSD17B10 GABARAPL1 SLC52A2 SMC2 ACSM5 PLPP2 AFP ABCB1 OIP5 HLA-DPB1 NUP107 MAD2L1 TBL1XR1 DHX15 MLYCD CELF2 CPPED1 RPS19 TBX3 MYRF LGALS3BP NME1 MTHFD1 PAN2 APLNR GBE1 COL7A1 NDC80 TRIM31 RABIF HJURP EZH2 FAH REG1A TDG GCLC NRAS FXYD6 NUP98 RPL17 NLE1 ARPP19 RBM3 HAT1 NME2 SLC25A20 RPRD1A PAIP1 INTS7 IPO7 RIT1 NPC1 SLC4A4 FAM13A FXR1 SEL1L3 SLC26A2 CCNB2 CXADR FIRRM SFN SLC38A1 UPF3B RBM8A POGZ TLR5 CCT5 ZNF83 WASHC5 UBR5 BTN3A2 PREB SLC7A1 ABCG2 QDPR PRODH2 PRG2 CTBS MMP11 NCALD SLC16A3 RPLP0 RAB27A SDF2L1 COX7A1 LYSET HNRNPR NCK2 TIPIN LAP3 SLC2A6 PIAS4 GALNT1 INHBB GINS1 MPV17 PRKCI DUT NDRG1 PROZ RAD21 WIPF1 SLC39A6 ETNK2 COBLL1 SFI1 UGCG FYN GNB1 MAFF PDCD2 ABCG1 RPA1 REG3A IDUA CEP55 ZNF468 PDCD4 PGK1 MEMO1 PNMA1 USP14 CTSB SNRPA1 CYB5B RPS6KC1 PLCB1 SIAH2 GCDH ELOC TLR3 MAPK1 AGO2 SCAMP3 SERPINF2 TRIM15 KIF2C MCM3 MED24 ARPC4 HSDL2 EZR CD58 ZCCHC24 NEDD4 CA5A FBXW2 TOPBP1 ALAD SYNJ2 SMARCA2 FHOD3 ADGRG1 CRYZ G6PD KDM5B ZBTB18 PLEKHF2 CRYL1 GRHPR LRP12 CBR1 PSMD14 LANCL1 RPL8 CDO1 NCAPD2 S100A11 PFN2 NGRN CLIC1 RPN2 DLGAP5 LLGL2 RAMP3 KNG1 CYBA SGCE DNAJC6 ANP32E MED1 PIK3R1 VSTM4 MAP4K3 SIRPA RUNDC3B UBXN7 COIL ACACA BCL3 ZWILCH MLLT11 ACADL MCM2 FMO4 BOP1 DGLUCY PGD SPARCL1 ASPA RRAS2 ATP2B1 KAT2B UBAP2 GGH AGA SLC6A12 FABP5 PCK2 PRSS53 DUSP12 SUZ12 MATN2 GOT2 NAV3 ENOPH1 SNRPB GCLM H1-0 CAPRIN1 DCPS RFC4 PIGF ARF1 NTAN1 EMC1 COCH HLF EML4 CREB3L2 ABHD2 PTGER4 HNRNPA0 WDR12 TFRC DR1 ALAS1 TPR CNPY2 CCN2 SEPTIN4 STT3A TUBG1 RFTN1 LGALS8 SMYD2 CMTM6 RRAGD CRNKL1 SLC22A4 PWP1 RCL1 MGMT SLC16A2 EIF3B GAMT BRD7 NAP1L1 IGF2 HPS5 RBFOX2 HLTF PTH2R SLC27A5 N4BP2L1 FAM168B PLXNA2 THBS2 RBM28 CPN2 ITPR2 SRI NARF ELP1 LARP4B FEN1 IL4R QSOX1 ALDH1A1 ENPP2 GADD45A NOAZFP EIF3H SUN1 PSMC4 WDR45B GLA FANCI ACAT1 EMP3 VMP1 FAM50A EFR3A TMEM260 TRIB1 F8 MASP1 RHOBTB1 TFPI ECM2 TGM2 NARS1 TMPRSS6 TUFT1 SERPINF1 NEK2 SARDH IPO5 COPS5 KIF2A SLC28A1 GGCX ACAA1 CYP27A1 EDEM3 FGFR4 ECHS1 CUX2 CYP4F11 PRKDC TMX1 RCOR3 MAT2A YPEL1 SREBF2 PON1 NRXN3 EPHA1 INPP1 CCDC86 NEK3 SPINT2 NR1I2 CEBPA THEMIS2 RRBP1 NDC1 PUS7 SORBS2 AHNAK DBF4 PRMT5 PDE2A SLC20A1 CDC14B GOLT1B S100A14 TAX1BP3 VKORC1 PAK1IP1 ITGA5 PRP4K TMED5 EIF4A3 KCTD3 CHKA CCNE2 IL10RA MKKS MPZL2 PON2 ACYP2 SDHB GPLD1 MARCHF3 UGGT1 ITGB1BP1 TMEM183A LAMA3 DDR1 C2CD5 INPP5A IFI16 BLTP2 EPHB4 TNFSF4 MMD LPCAT1 GIMAP5 KLF9 PPP1CC RAB31 MARCHF8 TJP3 AMIGO2 LPGAT1 FNBP1L RBBP4 TIMM17A RO60 TPD52 SUCO BMP4 USP1 CENPU B4GALT3 SERPING1 PCSK6 HIP1 C5orf22 DCXR CCNA2 CCT3 CTNND2 SLC29A1 CLDN7 ACSS3 MYH4 RRM1 PANX1 DENND2B ACO1 HOOK2 SLC39A8 SAYSD1 PRIM1 NCOA3 MRPL9 EXOC2 RIDA ASAP1 DPP4 CTNNBL1 SNRPE TNS1 SAP130 ARHGEF3 AK2 CEMIP2 HMMR AGPAT2 PRRC2C SMC1A MOSPD1 COL18A1 TTK ATP6V0E2 DNAJC10 STARD5 SMG7 RARRES2 MOAP1 LRRC59 IARS1 ST14 DYNC1I1 UBAP2L RNF43 SLC2A2 TIA1 ZNF143 ATRN DDOST CKAP4 ALDOC COQ9 GSTA3 PSD3 SELENBP1 RABGAP1 TMEM106B GCKR PRCC AP3S1 BRD3 SLC16A1 TACC3 EFNA1 UTP18 IGF2BP3 ARL4C PLD1 CPSF6 KDM3A TOR3A FGA ACADVL PTBP2 MRPL42 UCK2 TTC9 NUP155 MCM6 RHBG ARFGEF2 ARID3A ZNF281 STMN1 NUP133 CSDE1 DUSP3 TBCA KPNB1 CTNNA2 FAS UXS1 NUP37 GORASP2 TCEAL1 BCAP31 SEPHS1 SUB1 DEGS1 LDLR MPZL1 CDH1 DNAJC9 NREP EBNA1BP2 CD302 HEXA ACSL6 PHB1 FNBP1 F2RL1 MAP4K4 SLC5A6 PSMD11 KIF14 ACAA2 SLC38A3 CENPM MYO5C KIF1B RBM34 ATP5MC2 TSN SEC61G TAF2 ALDH5A1 TSKU GMFB UBE2S ETFDH MEIS2 F11R MTARC2 LPIN1 FHIT ASPSCR1 HGD HAO1 SOX9 MAT1A DAB2 GCHFR ARHGDIB SMARCC1 ASGR2 MAPK13 MAPRE1 CAMSAP2 HSPA14 TNS2 TRIP13 PHLDA2 TMPO MKI67 IER3 FTH1 H2AZ1 TYMS DKC1 CYP7B1 SLC22A11 NAV2 ZNF551 ACSL5 WASHC3 SLC50A1 HADH SDC4 SYT17 MSRA DHRS7 IFI44 SEC14L2 ATAD2 VIL1 YY1AP1 MBNL2 SAC3D1 TMEM204 ICAM1 TTC38 PKM BUB1 ENO1 ARHGEF40 SNRPD2 HLA-DPA1 KLHL7 KIF4A POLR2K TMEM176B C1QTNF3 EPHX2 MGP SLC38A6 GLRX MFF SRM ALDH1L1 NCAPG
Column: 41698_2024_693_MOESM5_ESM.xlsx-Sheet1-Unnamed_2

Genes (246): MOSPD3 UBR2 GSTA1 PLAT FDPS DDIT4 UAP1L1 PMEPA1 CLIC4 IRF2BPL KCTD3 UNC5B PCYT2 LGALS3 NKAPD1 SVIL NDEL1 MAP3K20 EMD DEPDC7 NBEAL1 CBS DHRS1 RHOB TP53INP1 GSE1 GPD1 GADD45A SELENOP LIMA1 TSPYL2 SOX9 OSGIN1 DHX32 ITGA6 NHERF1 NET1 REX1BD PDLIM7 MOK LDLR TSC22D2 GSS GSDMD MAML2 BCL2L14 PICALM TM7SF2 CSNK1E ABCC3 SLC40A1 GNG13 PCDH1 HMGXB4 CXXC5 STOM ALDOB MSRB1 CPN1 PRG4 SNAI1 RAB17 LPGAT1 IFNGR1 GPT SPATS2L TEX10 PALMD SQLE GK RBM47 RPS6KC1 ASNS SERINC2 SH3BP2 RELB SLC6A8 PIP4K2B CXCL10 LGMN JAG1 ARID3A NFKBIA SKIL SELENBP1 TGM1 FOXQ1 HMGA2 TBCEL DUSP3 SPPL3 GRHPR GJA5 NGF SLC25A13 HMGCS1 SLC35C1 VCPIP1 H2BC15 CRCT1 SLC48A1 COL18A1 ERGIC1 SMAD7 IQGAP1 ALDH3A2 FGF8 ZSWIM4 RASSF8 CHP1 TMEM127 DDI2 FCHO2 DUSP6 ACVR1B SPRR3 DDR1 HABP2 UBE2L6 GJB2 BTG1 MAL2 TGIF1 METTL26 DUSP4 DHCR24 SREBF2 TRIB3 DYRK3 SLC35D2 NRP1 CYP51A1 GTSE1 SULT1E1 ALS2 PDCD10 ALDH1A1 SOX4 IMPACT RASSF5 SGK1 NFE2L2 PDGFA CXCL1 BHLHE40 IER3 GSTO1 SLC25A37 GCNT2 BAG3 ARHGAP29 PRUNE1 FARSB TTC39C ALAS1 C9orf72 NCS1 CA8 SLC29A1 GLUL RAPGEF2 CHKA AMD1 SCP2 NAB1 TNFRSF1B CCN2 ABCB1 ERRFI1 CLDN4 GRB7 UGT2B15 SPPL2A NSMCE3 ARHGAP6 IGFBP4 GADD45B SORBS2 ZCCHC10 PIGH SPRR1A SLC23A2 LMO7 DHCR7 FGD6 SLC26A1 ALCAM CDA BMPR2 TMX2 HPGD GADD45G PLEKHA3 MAPRE3 CTNND1 CPD IDH1 DDX28 DGAT2 AFP C1orf115 IGFBP3 ACSL3 HIPK2 HAMP DUS1L GGA3 EPG5 UGT2B10 PLPP3 ENTPD5 SMURF2 VIM EXOC7 TBC1D1 CXCL12 PPFIBP2 HSPA4 IDI1 LPIN2 FOSL2 LRP1 EPS8L2 TNK2 ARID5B HCRT SERPINE1 SERPIND1 CCDC85A CLUH TFPI2 IKBKE ACVR1 STX5 HCN2 CHMP4C CYP3A7 TGFBR1 HMBS SLC20A1 SLC2A8 CXADR ZFP36L2 TMSB4X BCL3 MSMO1
Column: 41698_2024_693_MOESM5_ESM.xlsx-Sheet1-Unnamed_3

Paper: PMC11381516
